Paper: PMC11064423
Gene lists read by software from the paper's tables and supplementary files (Rummagene). Names were converted to human gene symbols, whatever the organism studied; row order is not kept.

Column: 12885_2024_12296_MOESM1_ESM.docx-1-Name
Genes (30): HBA2, PAX8, NMU, PI16, DAPL1, SFRP1, DACT3, LMOD1, ACTG2, DES, TMPRSS4, GEM, SGCA, CLDN4, SCNN1A, MFAP4, B3GNT3, CNN1, CCN5, KLK8, TMEM139, TMEM125, MGP, PKP3, KLK6, ELF3, DPT, PRSS8, EPCAM, AOC3

Column: 12885_2024_12296_MOESM1_ESM.docx-2-Name
Genes (30): CPA4, CLDN7, DKK1, CDH1, SERPINE1, POSTN, CLDN3, RGS4, SCGB2A1, HLA-DMB, S100A4, LOX, NPPB, FOLR1, VTCN1, PTGIS, ALDH1A3, KLK6, MMP7, ANXA10, TACSTD2, EPCAM, CXCL6, FCGBP, PAPPA, HLA-DRA, SERPINB2, BDKRB1, SCNN1A, IL33
